Source: Rummagene, which extracts columns of genes from supplementary tables. Genes are given as human symbols even where the study used another organism, and not in the table's order.

Genes (231): MYADML2, SPATC1L, MAPRE2, UBE2O, KCNB1, SYCE1, FBXL20, FAM209B, TIRAP, KIF23, DHRS13, NKRF, THYN1, METTL1, PNMA8B, KCNMB4, ATP6V0D1, RLIM, ZFP3, POLR1G, ZNF626, ABCA3, MLLT1, ZNF597, OPCML, TADA2A, VPREB3, THUMPD1, RASD2, MEI1, PNCK, L3MBTL1, FSD1, TUBA1B, PGAM5, EPN3, KCTD17, GDAP1L1, SLC39A6, AIRE, ELK1, ZNF530, IFFO1, GPRASP1, C2CD5, NUDT15, RAI1, KIRREL2, XBP1, SYT1, ARHGEF7, CACNA1A, SSBP4, BAIAP3, PPP1R16B, TTC7B, LZTS3, BAG5, VPS18, YIPF2, IFT38, CLCN4, DYNLT3, ZNF441, TMEM255A, PACSIN2, SEZ6, CHRNA4, ALOXE3, FAM110A, MPND, SSTR3, POLRMT, PTGR3, SIRT4, TTC8, PIK3R2, ARMC7, NBEA, RDH12, DLG2, LRRC57, RASGRP1, ZNF544, UBQLN2, TUNAR, GRIA3, FAM117A, FBXO31, PTPRA, RNF112, MOSPD1, TOX4, GAS6, NUAK1, LOC102724594, JPT1, AP4S1, WDR4, KBTBD7, GRB2, MATK, WBP11, P2RX5, DPH1, USP35, PEAK1, CCDC47, CDH22, FAIM2, CASKIN1, INSC, MIS18A, CCNP, CDT1, FAM219B, ESRRA, KLHL35, LRRC28, SYNJ1, RTL8B, ZNF653, ADAM11, MEGF8, LRRC37A3, VPS51, ZNF554, SAMM50, PALM, C20orf203, LRFN5, TTC39C, PARP6, BCAS3, KLHDC4, NEFH, MMP24, RCCD1, ATRN, RASL10A, TP53BP1, PDHA1, MOAP1, SIX4, CCDC92, SERP2, RNF41, GRIN2D, CHGA, FKRP, GABRQ, SEH1L, DENND6B, AP1G2, PTGES3L, ZNF28, DHX40, NDEL1, DUS1L, ACLY, NDUFA9, MFSD12, UNKL, KATNB1, CSNK2A1, ARHGAP44, STX1B, RPS6KA4, RRP7A, L1CAM, RPP25, MYCBP2, POLR2C, DIAPH2, ZNF584, C19orf12, FRY, ELAVL3, MBD2, TAF4B, DLK1, PGM2L1, RTF1, STRN4, GAREM1, NNAT, PRKCB, SHISA9, ARK2N, BECN1, PTMS, C19orf73, TRMT2B, BCAS4, PRR14L, FGF22, LASP1, KCNH6, VRK1, UBE2Z, RBBP7, GSPT1, ARNT2, SLC38A1, PRKCG, ZNF91, CPAP, DCAF4, CFAP20, ZCCHC12, SLC6A15, ZNF668, DDX10, SLC66A2, TRHDE, URB1, DBP, ATP8A2, CHAC1, HSP90AA1, SREBF2, NANP, AHNAK2, ZBTB7A, CABYR, NEDD4L, MAPT, TRMT61A, PLD6, ZNF556, ZFP28
Column: elife-70779-fig8-data2.xlsx-Raw_enrichment_results-Unnamed_894
Caption: of the adjusted p-value of each term. See also Figure 8—source data 1 and **Figure 8—source data 2**  Enrichment results of the genes in the consensus module (colored ‘turquoise’)

Genes (237): SUMO3, SEPTIN6, SMIM10L2B, RPP25, KAT7, HCCS, KCNA1, KIRREL3, ZNF57, NUP88, SHISA9, RPS6KA4, ZNF551, SLC9A6, RERG, CCDC47, ITPKA, SRP54, DCLK1, CACNG3, DRP2, PIANP, DDRGK1, CHAMP1, ZNF584, CLCN7, CREB3L3, EFTUD2, ANKLE2, PCNT, SPIN3, CCNE1, ELL, MAP1LC3A, AMIGO2, NDFIP2, ZNF69, THOC5, KLHDC4, ELFN2, PARVB, SEZ6, DUSP14, RAB3A, TDP1, TLNRD1, DEPDC5, C11orf87, ARL17A, ECSIT, MDGA2, ZFR2, RBFA, RNF6, DOK4, UBOX5, CELF6, RBM11, ERICH6B, PRPH, PCDH19, ZNF468, RNMT, GDPD5, ZNHIT2, ZSWIM4, GATC, SREBF2, USB1, CA11, PLD3, KL, GALR1, CACNB1, NOTUM, TIMM29, PTGIS, PPFIA2, SYTL2, NRXN2, EVPL, C1GALT1C1, DNASE1L1, SLC47A1, ZNF521, SMIM45, POLD3, GPR68, CARMIL2, CACNA1G, ZNF675, CABYR, PPP6R2, PPP1R13B, PHOSPHO1, SLC5A3, GIT1, GPRASP2, CHP1, DNAJC28, RBFOX2, PPIP5K1, NOL4, ARHGAP35, SH3KBP1, YWHAH, METTL2A, FKRP, KITLG, XIAP, ZNF839, ZNF653, U2AF1, GDAP1L1, SCAMP5, GCAT, SACK1D, CHAC1, JAG2, RACGAP1, C11orf58, JPH4, MTRF1, CDC50B, HES7, CDC25B, RSPO4, KCNJ14, SULF2, PTGES3L, IFT38, RTL1, NHS, UBR7, ZNF385C, VPS26B, FTSJ1, SLC9A7, PDZD4, ZFYVE1, ARK2C, SGSM2, RBM23, FNDC3A, IDH3A, RUNDC1, IFNAR1, ACTN1, ZNF556, PPFIA3, MPND, RAB22A, HAUS2, ATP8A2, CFAP410, SLC25A23, ADNP, ST8SIA3, ZNF304, TEX29, FGF22, ACAD8, C14orf132, JPT1, CDT1, PRSS36, SPAG4, REXO5, RTN2, ZNF134, SV2B, ASXL3, CALM3, UNKL, ATXN7L3B, ZNF132, GRB2, AP1B1, FASN, CAMKK1, LYSMD4, GPR162, NEXMIF, ZNF66, PGRMC1, MISP, PVALB, ZNF778, BCL11B, RIC8A, GRP, DDX3Y, VSTM2L, ZNF575, CYGB, ELAC2, MYH10, CACNG5, TMPRSS6, NARS2, FITM2, TPX2, LRRC49, CLTC, ANKRD52, PIP5K1C, CACNG7, KREMEN1, GALNT8, GID4, FSIP1, RIC8B, MLST8, MOAP1, BCAT1, RGS9, NLRC3, CSNK2A2, PSMD3, FLCN, INO80C, KCTD1, ZNF668, ADORA2A, MCAT, FAABTP, NSDHL, BAG5, TEDC2, CELF4, SRXN1, ZNF567, KCNQ2, MRTFB, PACSIN2, SLC16A7, UBXN6
Column: elife-70779-fig8-data2.xlsx-Raw_enrichment_results-Unnamed_895
Caption: of the adjusted p-value of each term. See also Figure 8—source data 1 and **Figure 8—source data 2**  Enrichment results of the genes in the consensus module (colored ‘turquoise’)

Genes (234): TMEM106C, JMJD6, ZNF324B, CA10, ATP2A3, ZKSCAN2, ZNF551, RASGRP2, NOL4, CDH2, PORCN, MTHFD1, MRTFB, NRXN2, TTC5, FUT1, CHAF1B, ECSIT, USP11, TOP1, ARMCX3, ZNF671, NAPA, SLC5A3, ZNF430, PARD6A, SPIN2B, VAT1, SPATS2, FASTKD5, CFAP20, MSL1, UNC79, RASL10A, GGA3, ZNF829, NSF, RBM12, SHD, GGT7, PALM3, STAC2, P3H3, CHP1, NRIP1, ARHGAP20, EVPL, VWA8, ACBD4, KRAS, MOCS3, UPB1, SPTBN4, SLC39A6, CPNE7, CRB3, INSM2, L1CAM, PPM1H, ZNF749, GALNT16, KCNA1, CDK8, ME3, RTF1, MED9, NUDT14, SERINC3, PGP, PDZD9, ATRN, CRABP1, ITGA3, SMIM10L2A, XIAP, SLC6A15, ZDHHC15, TMEM74B, PDXK, TIMM8A, RNF6, QPCTL, SEPTIN3, PNMA3, NEFH, TRIM72, MAPRE2, NCR3LG1, CDADC1, SLX9, NEDD4L, CHRDL2, ASIC1, SLX4, ABTB3, NBEA, SOX1, SOHLH2, KCNC2, SLITRK1, NUDT4, GCAT, CS, CACNG8, TSHZ3, TRHDE, TENM4, TJP3, UPF3B, SCN4A, COX10, FOXRED2, THYN1, SPC24, RIOX1, ZNF521, DHRS2, MAP6, MED16, GALR3, NIPSNAP1, FBXO22, PALM, CCDC88C, STARD5, TPTE2, THAP10, TMEM62, ANKRD54, TRPM2, ZNF77, EEF1A2, HSP90AA1, XRCC1, ZNF519, ZNF845, TNFRSF13C, SLC66A2, PTRH2, DACT3, RNF152, PARN, GSKIP, USB1, SCARB1, AKAP10, PDE4C, MNT, PRSS8, ATP6V0A1, CKMT1B, KLHDC2, SCRT2, MSL3, SIRT3, NPAS1, PANK2, PRMT5, ACR, EIF2AK4, CBFA2T3, CYP46A1, HTR2A, XKR7, ALKBH5, PTPRO, RFPL2, YWHAH, RTL6, CLCN7, ST8SIA5, ZNF441, RIT2, REX1BD, MAPK8IP3, TTLL12, IL17RA, ZNF878, LTK, CABP1, UBXN6, CSNK1D, ZNF57, TULP2, GALR2, PTPRS, ELFN2, PPP1R16B, ST8SIA2, PPP1R13B, GIT1, GLB1L3, GDI1, CAPN1, TDRD9, TAF4B, ASB7, KCNA5, SCAMP5, GPRASP3, PFAS, TBC1D24, GART, PSMC1, ZNF681, SLC6A4, RPAIN, PLPPR3, RAC3, B4GALT5, TLK2, CYTH2, RCVRN, SMARCA1, CACNG4, ARIH1, TBC1D3L, PRMT1, FHL1, NDRG4, MAP7D2, KCNB1, GPR162, ATCAY, NXPH3, NLRC3, TTLL1, TTPAL, SEPTIN6, RAI2, UBR7, GNAS, TRAF3, ADNP2
Column: elife-70779-fig8-data2.xlsx-Raw_enrichment_results-Unnamed_896
Caption: of the adjusted p-value of each term. See also Figure 8—source data 1 and **Figure 8—source data 2**  Enrichment results of the genes in the consensus module (colored ‘turquoise’)

Genes (237): UTP14A, XRRA1, CDH2, SPOP, CPT1C, TNFRSF11A, ACAD8, SLC8A3, STMN3, GLB1L2, COL2A1, TTLL12, TP53AIP1, ASPG, RNPS1, ZNF69, MOCOS, TULP2, EML1, LARGE1, MRPL42, ITPKA, VAMP1, DCAF12L2, CCNA1, PLCXD1, RGS9, UNC79, GRP, BBS4, ZNF154, PTPRT, UPF3B, GSS, LZTS3, NUDT15, ZBTB45, RANGRF, TM7SF3, ADARB1, RALGAPA1, CDH24, KCNH3, RAI1, GFOD2, SLITRK5, THOC5, BUB1B, FANCA, KCNA5, KIF3B, DUS1L, CHRNA3, PTGIS, AZU1, CHAF1B, SIM2, TINCR, VRK1, FSD1, ANKRD27, WASF3, PRKACA, SGSM1, FBXO22, FOXK2, B4GALT6, PSMD13, UBE2G1, MAPK8IP3, PPP1R3E, CACNG2, MEX3B, PSMD12, LTBP4, UBL4A, FMNL1, MAPRE2, ZFP64, CACNG1, UNC119B, R3HDM4, TUBB4A, MAP4K2, P3H3, WIPF2, EBP, FAHD1, LGMN, TCEAL1, SLX9, ZNF843, SIK2, ZBTB25, PRPS2, NAALAD2, PITPNM3, ZNF563, NR2E3, CCNDBP1, PRDM4, WNT3, SLX4, HDHD2, SLC9A6, FGF13, TIGD3, KCTD1, ZSCAN29, ZNF549, SPATA2L, CALM1, NF1, SPRYD4, CD27, RAB3D, ZNF875, PNMA6F, ZFR2, SMARCD1, EDN3, NUP50, EIF1AX, MPPED1, MYADM, SACK1D, ZNF441, SERINC3, DNASE1L1, MISP, KCNN4, GOT2, MAB21L1, APPBP2, PLEKHA5, SAMD14, NOMO1, ZNF77, CDK8, RNF157, ZSWIM9, NMRK2, ESCO1, BTBD6, SEMA6B, SCO1, CARMIL3, SACK1G, DGAT2, CABP7, CPNE7, OTUB2, GATD3, CORO6, RBFA, SYT4, MAGEE1, KPNA3, BEX5, DGKH, TLE6, CSNK2A2, PAFAH1B1, HS3ST4, HS3ST3B1, TMEM59L, NF2, GRB2, ACOT4, SSBP4, TMEM266, RNF24, PRSS36, RPAP1, CYB561, ARHGEF9, TDRD9, BRI3BP, GNB3, VSTM2B, PDXDC1, LILRB5, BCAS4, SEPTIN3, CDKL5, ADCY9, AMN, FAM174B, ZNF839, SHC2, F7, ANKRD42, OSBPL8, EEF2K, ZNF41, PARP2, MPHOSPH8, VCPKMT, STRC, COASY, NBR1, RNF113A, C20orf202, INO80C, RFPL2, MSL1, RTF1, RASGRP2, ANKRD54, ARHGAP35, DPY19L2, MEIS3, PACSIN2, COX11, PHF20, USP22, TM2D3, ZNF324, SOCS7, ZNF587B, DMWD, MFSD11, PKIG, MMP15, TMEM121B, EIF3L, DBP, APP, LIN7B, FAM110A, ADISSP, TSPAN19, ZNF778, ATP6V0C, KCNJ11, ATXN7L3B, ARMCX1
Column: elife-70779-fig8-data2.xlsx-Raw_enrichment_results-Unnamed_897
Caption: of the adjusted p-value of each term. See also Figure 8—source data 1 and **Figure 8—source data 2**  Enrichment results of the genes in the consensus module (colored ‘turquoise’)

Genes (238): PTPRT, OTUB2, ARL4D, VAMP1, PKIG, HLF, MAP4K2, CACNG5, TTLL1, EEF2, PRKCG, MED16, ADRA1D, SLC35D4, RNF215, NDEL1, TBC1D25, KCNJ12, BCL11B, DLGAP4, CSRNP2, ADGRL1, MED31, RASGRF1, TLE5, PKP3, ASMTL, PPP1R9B, ARHGAP36, AACS, GPRASP1, ZNF671, LBHD2, RRN3, CA11, PVALB, DCLK1, ZCCHC3, HOMER3, FASN, DPF1, RAB9B, PRPSAP1, SPPL3, TMEM255A, WASF3, ZNF106, KICS2, GINS3, DISP2, KDM8, TMEM266, AMER1, SLC16A8, CHORDC1, OSBPL8, SAFB, CHGA, TRPM2, SPNS2, ADPRHL1, TMEM143, HS6ST3, DNMT3B, CDH2, NLRP2, SLC22A17, MED6, PNMA1, RWDD2B, GRIA3, WNT11, EPOP, ELL, KLHL33, ZNF45, GALR2, FANCA, AP2A1, G6PD, MED21, ARSG, CDC25B, BRMS1L, GAREM1, MYPOP, ACE, MPND, CDC6, AKAP5, SLC7A8, CABP7, PIANP, PPP2R5B, MEIOB, CRIP2, GLS2, ZNF878, SYT1, PLPPR2, PEAK1, SLC25A45, PFKM, RNF152, ALOX15, LRRC37B, TLE6, CKMT1A, FHOD3, CD27, HLCS, DDRGK1, CPNE6, ZG16B, THAP11, ASPG, DLG2, ARMCX3, AKAP11, CSNK2A2, GRK3, TRAP1, MCF2, GLB1L3, SPATA2L, TRAF3, C19orf73, FDXACB1, ATRX, ATL1, RAB40B, L3MBTL1, SMARCA1, KLHL34, B3GAT1, CDH8, RAP1GAP2, CMAS, POLR3E, KCNJ4, RPRML, NF1, DLEU7, NTN4, TIPE1, PSPC1, ABCA3, RIMS4, DYRK1A, ABCC8, B9D1, PLPPR3, USP5, SLC39A6, TTC19, CCNE1, SIRAL2, EVL, ADNP2, COL6A1, TRAPPC2, NUMBL, RSPO4, TRIM72, MLX, ZNF512B, SNPH, KAT7, HCN4, SENP8, NMRK2, EFL1, PDHA1, ELK1, NPAS1, CPNE7, GNB3, RRP7A, B4GALT6, MPPED1, PSMD12, ITPKA, BAIAP2L2, INO80C, CORO7, KITLG, PEX26, SLC5A2, ADARB1, PDXDC1, TNFSF9, TMEM179, SULT4A1, PRPF40B, NF2, ZBTB45, GDI1, TDRD12, ZSCAN29, PNCK, ZNF416, TOM1L2, PRDM10, SYN3, CTIF, TLK2, KPTN, LRRC28, MMP24OS, DHDH, RAPGEFL1, ZNF69, WSCD2, LSM14B, ZSCAN1, SPIRE2, MAP3K14, TUBGCP4, NEU3, TOM1, TTC7B, PGAP6, ADNP, FNDC3A, FGF13, SLC25A15, SETBP1, POLRMT, ADPRM, LTK, PGS1, C19orf12, GPR12, CDH7, DDX24, CYP24A1, KISS1R, DHPS
Column: elife-70779-fig8-data2.xlsx-Raw_enrichment_results-Unnamed_898
Caption: of the adjusted p-value of each term. See also Figure 8—source data 1 and **Figure 8—source data 2**  Enrichment results of the genes in the consensus module (colored ‘turquoise’)

Genes (237): CACNG8, IFFO1, TUBA8, ZCCHC3, RUSF1, PCSK1N, FLYWCH1, SULT4A1, DCAF11, INPP5J, KCTD17, BMERB1, USP12, SCYL1, ARK2C, DLG4, NRSN2, B4GALT6, RETREG3, TEDC1, TOX2, CENPV, ASB12, LDOC1, DDX24, SYT1, AMDHD1, ENO2, VSTM5, EIF5, AMN, HSD11B1L, TMED3, CCDC157, EEF2, OXGR1, NOVA2, LHB, MOAP1, SART3, PTCHD1, CELF4, SULT1A1, POU6F1, BBC3, XYLT2, GGT7, B3GALT5, ITGA3, LIN7A, SRSF6, SERP2, MOCS3, PPP1R3E, IDH3A, PIP4K2B, GLB1L2, ZIK1, ELAVL3, NOS2, SYTL2, WIPF2, AZU1, GID4, SSTR2, FANCA, SUGP2, TBCD, ZNF473, ZNF587B, CSNK1D, JOSD1, GNA11, XIAP, FUT1, DYRK1A, SLC1A6, GP6, MCAT, JMJD6, CCDC47, UBXN6, PRNP, GPATCH1, PCNT, CCNE1, ZNF563, ST8SIA1, LRRC37B, SLC39A6, TMEM184B, DSN1, NUDT4, XPOT, RAB40C, LRRC56, CYP46A1, C2CD4C, PPP2R5B, SYNGR3, RMC1, GINS3, ZNF630, DCUN1D2, CDADC1, R3HDM4, TSC22D3, GGN, TBC1D22A, SPTB, RNF157, SIPA1L1, C12orf43, UBL4A, LARGE1, CEP170B, SKA3, PTMS, BCO2, KRT222, MYH10, ADCY9, DDX28, MCOLN1, DNAL4, FGF22, CDCA5, PTPRS, PEAK1, SAMD10, APLP2, HS3ST2, PDZD4, KNSTRN, PIP4P1, POLR2E, TP53BP1, ARSG, AP5S1, PCBP3, P2RX5, MAP7D2, TCF25, NPTN, TBKBP1, KCNK15, BEAN1, PACSIN2, AP1G2, DEGS2, LRRC57, CDIP1, DNAAF9, PPFIA3, GRIA3, KCNC1, RASD2, RBBP7, KLHL26, GPR12, TUBGCP4, GPRASP2, ZNF222, USP5, SEC23A, ZBTB7A, B9D2, SS18L1, BMAL2, LTK, TMEM74B, TMEM179, SIRPA, VAMP1, TMEM132C, TSHZ3, FBXW9, GVQW3, ZNF410, NAPA, FAIM2, ZNF544, CRHR1, CCNF, DUSP3, MMP24, SLC47A1, RPS6KA5, ZNF878, DYM, SUMO3, DOK5, UBE2O, PNPLA5, SPATA2L, TPBGL, PTGES3, SLC25A14, CACNG4, RHOT1, SLC5A2, PARP6, TRIM69, PPP4R4, SLITRK4, PGK1, ASMT, SEZ6L, SOHLH2, RNASEH2B, SEC14L6, STK26, KBTBD7, TIAM1, NDRG4, SYS1, RPAP1, IKBKG, TLE5, BEX5, CPEB1, SYNGR4, TIMP2, ASXL3, CCDC184, MYBBP1A, ARHGAP44, TNFRSF11A, MMD, MOCOS, NIN, IQSEC3, TMX3, LYSMD4, SPIRE2, CYB561, GLTPD2
Column: elife-70779-fig8-data2.xlsx-Raw_enrichment_results-Unnamed_899
Caption: of the adjusted p-value of each term. See also Figure 8—source data 1 and **Figure 8—source data 2**  Enrichment results of the genes in the consensus module (colored ‘turquoise’)

Genes (235): CAMKK1, MED16, TRMT61A, YBX2, SLC35E4, TTC39C, PANK2, ARSL, NTHL1, IFFO1, IL17RA, MGRN1, SLC4A8, USP31, GOT2, DRD2, HUNK, CDH7, FBXW9, TP53BP1, CAMSAP3, KRT17, SPPL2C, CDCA5, CACNA1G, CANT1, LMNTD2, KLHL42, CREB3L3, SLC35A2, PIANP, INTS6, KCNJ4, DRG1, ZNF814, CDH8, CYGB, RGS6, CORO1C, TUNAR, UBR7, HRH3, ZNF584, PPP5C, KCNG1, EIF3C, B3GAT1, PRIM1, RUSF1, PLD6, HOMER2, TMEM185A, RASD2, HAUS2, DOK6, STK26, USP12, SLC22A17, ABCC1, COX10, NOP56, RBP5, RTBDN, ASPDH, WIZ, ACSL4, L3MBTL1, ABHD12B, ACOT9, ZNF563, CAPN5, POLR2E, MRPL42, DNAL4, SNX32, CELF4, RPAP1, SERGEF, NIPA2, HNRNPL, MAGEC3, ESRP2, C19orf73, CELF6, RHBDL1, PIGT, MTRF1, RTL6, MAPRE2, ARMCX5, RDH13, ME3, ERC1, TEDC2, PALM, DNAJA4, NPTXR, FOXRED2, GPR68, GDPD5, ST8SIA5, NOL4, L1CAM, CCDC47, KREMEN2, RASL11A, C20orf202, MCAT, RAP2A, EFNA2, FTSJ1, CRTC1, TUBG1, BLCAP, ADAMTS8, ARMC6, ALOX15, PRDM15, CERS3, SIAH3, STOML1, MINK1, CMTM4, KANSL2, PDK2, LONP1, TRIB3, DKC1, SEC14L4, ZNF653, PNPLA3, NAPA, CPAP, FAM161B, IPO4, MC1R, KRABD5, DUOX2, SHC2, MINAR1, MPP2, KCNJ14, GDAP1L1, CELF5, LASP1, FOXK2, MYO5B, SLX9, MYO15A, MRPL10, TMEM191B, TSHZ3, TTLL12, COL6A1, TCF25, TAFA5, YWHAB, UQCC1, ZNF219, MOCOS, AHNAK2, SSTR3, GPX2, AKAP10, WARS1, RIT2, MPP3, SLC23A2, BAHD1, DHDH, VPS51, NOG, COG1, ELK3, CCNA1, ZNF134, G6PD, LRP3, SLC37A1, ZNF106, SMARCA1, GH1, GPR162, GAREM1, GAS6, GNA11, NLK, CHM, PSMD12, TRAPPC6B, ATP1A3, TINCR, JOSD1, PANX1, GAS7, ANKRD27, TK1, TIPE1, REPS2, RACGAP1, SLC17A7, GLT1D1, GNS, RHBDL3, GRIN2D, TCEA2, ZC4H2, GSS, ASPHD2, EIF5, ZNF223, CNKSR2, GPRASP3, CORO7, CDC6, EML1, DLEU7, CBLN4, ADCYAP1, CEP170B, PRPSAP1, GPC3, SPIRE2, MBOAT7, CAMKK2, ENO2, ATRN, ZBTB7A, JPH4, SSTR2, MAP1A, IDH3A, C2CD5, RHOT1, PPFIA2
Column: elife-70779-fig8-data2.xlsx-Raw_enrichment_results-Unnamed_900
Caption: of the adjusted p-value of each term. See also Figure 8—source data 1 and **Figure 8—source data 2**  Enrichment results of the genes in the consensus module (colored ‘turquoise’)

Genes (238): WDR4, NOMO3, HS6ST2, MN1, GPR83, FARSA, RAB40B, TM2D3, NAP1L3, RTTN, SLITRK4, CD99L2, EIF4ENIF1, CELF5, SP6, RAE1, ZNF106, DGCR6, SLC35E4, CYGB, RNF34, LPIN2, FZR1, CYTH2, URB1, MAPT, TMEM132D, OPCML, RAB37, PPFIA3, CDK17, RNF24, SNPH, AHNAK2, CARMIL3, CA7, TOX2, ATP2A3, LDHC, EPS8L1, LANCL3, ZFP64, TMX3, ZSCAN1, JAG2, NOL4, NAALAD2, ZW10, C14orf132, LRRC57, BORCS8, MOV10L1, COQ6, GPRASP2, WDR25, CLSTN3, MADCAM1, PKD1, MAP6, RBP5, MAPRE2, FTCD, PTMS, PORCN, CACNG2, SLC6A15, CBARP, EARS2, TOMM34, GH1, ZNF574, ZNF132, RGS9, TUBGCP5, SAFB, CA10, PKNOX1, STK24, CABLES2, TBC1D30, GLTPD2, PLXDC1, SLC25A41, TAC3, CDS2, TBC1D24, ZNF267, MMP24, PAK1, CKMT1B, ADARB1, PGS1, AR, KCTD2, ATP7B, CBX8, TMEM272, MPP1, RTL9, KPNA2, RTBDN, HTR2A, CHAMP1, FHOD3, CSNK2A1, KCNJ14, DGKE, NPIPA7, LHB, MC1R, PIANP, DYM, OCRL, TTPAL, ALKBH5, VPS51, CACNB3, KRT23, FLT3, ANKRD24, WDR24, RAI2, CCDC32, ECSIT, IKBKG, CDH8, MBD1, DNAJA4, MPND, C17orf107, TMEM62, BAG5, BTBD1, IQSEC3, ARIH1, BEAN1, SHF, ARK2C, RBM12, WFDC2, NPTXR, ELFN2, TCF25, G6PC3, TTLL12, LENG9, HOMER3, PLK5, NUP50, MGRN1, CABYR, ANKRD27, CLDN6, SUPT16H, MXRA7, HPRT1, MPPED1, C11orf68, MBTPS2, SCN8A, PPIP5K1, VWA8, GLYR1, GPI, ISLR2, HS3ST3B1, UNC79, CCDC88C, CRABP1, MAP2K4, BCAT1, GMPR2, OSBP2, FBXO33, SAMD14, SLC39A6, LONP1, TDRD12, ATP9A, SVOP, EVL, UBL4A, GNG2, TMEM121B, SLC25A15, SAMM50, SARM1, ADISSP, BEX1, ZNF551, ASIC1, PTHLH, MISP, ARNT2, TUBB3, C17orf75, LRRC4B, RAB15, VSTM2L, HAP1, SLC37A1, PTPRA, P3H3, ARK2N, PIM2, NTN4, DCAF4, SCAF1, MED9, POLR2A, R3HDM4, EPS15L1, STS, HDAC5, ZNF235, SLC7A6, KRABD5, JOSD1, CBX6, BOLA2, WNT5B, ATP8A2, RASSF7, ZSWIM9, DNAL4, PNMA8A, RBFOX2, OPRL1, AP1G2, FBXO27, RASL11A, ZNHIT2, FBXW9, USP22, PSMD11, TGFBR3L, SRXN1, TUBG2
Column: elife-70779-fig8-data2.xlsx-Raw_enrichment_results-Unnamed_901
Caption: of the adjusted p-value of each term. See also Figure 8—source data 1 and **Figure 8—source data 2**  Enrichment results of the genes in the consensus module (colored ‘turquoise’)

Genes (231): SRXN1, SPATC1L, DRG1, PIWIL4, DCAF11, CDK8, DCC, CLSTN3, HDAC5, SLC25A14, TMTC1, CBLN2, UNC119, DGKH, CCNDBP1, VPS26B, FBXL14, CNTNAP1, SSTR3, KISS1R, RIMBP2, TIMP2, DBP, LETMD1, FIGNL2, TP53TG3D, GPHN, CBX7, PMEPA1, SPNS2, MTUS2, ARSG, TXNDC16, CDK5R1, PABIR2, AKAIN1, ACOT8, MOCOS, FKBP11, RAB26, WIF1, GID8, RAB2B, MAST1, DEAF1, UQCC1, EBP, NPIPB12, CACNG5, CRABP1, C19orf73, GPATCH1, AQP11, UBXN6, KCND1, LRFN1, APAF1, PVALB, DEGS2, GNB3, JPH4, ZNF324B, MPPED1, FLT3, ARVCF, CADM1, CACNG4, SERINC3, JAG2, ZNF267, ZNF233, PITPNB, CHRNA5, CALR, ZNF441, BICDL2, SLC25A23, MAPRE2, LIN52, SAMM50, ARHGDIG, GSK3A, CEMIP, BEAN1, ST8SIA5, NAGPA, PKNOX1, RDH13, CBX4, INPP5J, SIRAL2, TGM1, SCRT2, CHORDC1, DACT3, TDRD12, ZNF587B, INO80C, UTP14A, HAUS2, ASB2, CKMT1B, AMDHD1, ARHGAP44, LRRC57, BRCC3, PARP2, TMEM186, NRIP1, TNPO2, PPP1R12C, KRAS, FAM133A, RRAD, EPB41L1, GCAT, CDC25B, U2AF1, RPUSD2, BEGAIN, ALG11, PRR15L, MXRA7, NUDT15, HSD11B1L, ATP6V0C, CMTM1, PDCD2L, CAMTA2, GIT2, PRRG3, HROB, DOK6, YWHAH, PEX26, CBX6, MPP1, HCN2, FBXL16, TAF4B, SUGP2, HAP1, GPR162, MC1R, HCCS, G6PD, GPRASP3, BCL7A, TRPC5, XK, NAB2, CACNB1, PTMS, PARVB, MAGEL2, PRMT1, TSGA10IP, NUDT14, PPP1R9B, NOS2, SULT2B1, AFG2B, JMJD6, CAPN1, SPTY2D1, ADRA1D, ATP7B, CYP1A1, AZU1, PTCHD1, SLC35E1, ZSCAN18, LRFN5, TBCD, TM9SF2, SNAPC2, TM6SF1, TUBB3, LIPG, SHANK1, TTC19, JPT1, SCAF1, ERC1, MINK1, DCTN5, MFSD12, PIGT, TRIP11, CELF4, ZNHIT2, ZFYVE1, PSMD11, DGAT2, SCML2, KITLG, SYNJ1, MIEF2, PCBP3, TM6SF2, GDAP1L1, SLC2A14, PJA1, BMP2, AVP, LRRC37A, GSKIP, TCEAL1, SHD, SIRPB1, TOM1L1, CKMT1A, PANX2, CD99L2, PRMT7, CYP24A1, HCN4, SLC32A1, NPTXR, REXO1, SENP3, FZR1, FADS6, TMEM143, KBTBD7, MLLT1, RAI1, AKAP1, ACLY, PPP1R13B, EFNA2
Column: elife-70779-fig8-data2.xlsx-Raw_enrichment_results-Unnamed_902
Caption: of the adjusted p-value of each term. See also Figure 8—source data 1 and **Figure 8—source data 2**  Enrichment results of the genes in the consensus module (colored ‘turquoise’)

Genes (231): TIGD3, KCTD2, TAFA5, MTUS2, ZPR1, PNPLA3, EIF2S1, CANT1, VRK1, LGMN, TANGO2, VPS35, ARHGAP36, GRIP1, ZSCAN2, FXYD7, DEF8, CBX7, GPR162, MLST8, HAUS2, HDHD2, PCDH19, SGSH, EPB41L3, MBD2, WARS1, RRP1B, PPP1R16B, RTL8C, CASK, MED16, FARSA, ANKS1B, USP5, SCAF1, RSPO4, TMUB2, ADCYAP1, DBNDD1, KLHL33, CMTM4, DOK5, ZSWIM3, LANCL3, CPLX3, POLR2E, ZNF544, CPT1C, IGSF22, PTGES3L, GGA3, ASB16, GPR137C, EIF1AD, PAK5, GRIPAP1, AKAP11, WNT3, ARF3, LZTS3, FNDC3A, MIEF1, ZSCAN29, WFDC2, MYO5B, TUBB3, TMEM62, DENND6B, SLC30A4, STAC2, PIGS, SERINC3, CHRNA4, CA11, EPN3, JMJD6, CACNG4, SMPD3, PRMT1, SYNDIG1L, AP5S1, USP25, SYNGR4, PDPK1, SYT5, LONP1, TUBA8, SSTR2, CENPV, FSD1, SCRT2, MTRF1, ASIC2, GABRA3, CSRNP2, FHOD3, THYN1, TDRD9, CHRNA5, KCTD17, ZFP3, SHISAL1, WNT11, RABGGTA, ALG11, HAPSTR1, PRRT2, GATD3, RTL6, PKIG, THUMPD1, ELAC2, MYBBP1A, ACVR1B, ACLY, SIRPA, MMP17, FAAP24, NETO1, OTUB2, PSPN, SESN3, ZNF324, CES4A, VSTM5, BTBD6, MED26, SELENOV, PRKCB, INO80C, NDN, PRNP, DLK1, STK26, KLHL13, B3GNT4, ZNF213, ATP2A2, ALG1, CKMT1A, SLC2A3, SLC39A6, PIP5K1C, GCAT, CASKIN1, FXR2, ZNF682, MFSD12, TM7SF3, P3H3, CIC, MFSD11, SPAG4, WDR88, NPIPA7, KLK5, COL6A1, NXPH4, DLGAP4, WDR76, COX11, SLC7A1, IFNAR1, BRCC3, IKBKG, MDGA2, KLF16, WASF3, PPP1R12C, LRTM2, CDK5R1, NPTN, RAD23A, PWWP3A, IPO4, CAPRIN2, TOX4, EIF4ENIF1, KREMEN1, PRRG3, BEX1, WNT5B, MSL3, CBX6, TBC1D25, ARK2N, CKAP2, TUBB4A, ASPG, KCTD14, PRR14L, POLRMT, BORCS8, NALF2, TLNRD1, TVP23B, GALR3, DBP, CHRNA3, PCNT, RFPL2, STRN4, TMEM97, UBE2Z, RAB22A, DHRS2, NUDT4, ELK3, TMLHE, TOM1L2, RIOX1, PCCA, ZNF285, KCTD1, CDKL5, PTPRS, GNG13, RTBDN, NUDT14, TP53TG3D, CAPN1, PGAP6, KCNH4, DHPS, RAD51, CTXN1, MTMR4, EPS8L2, C17orf107, RTTN
Column: elife-70779-fig8-data2.xlsx-Raw_enrichment_results-Unnamed_903
Caption: of the adjusted p-value of each term. See also Figure 8—source data 1 and **Figure 8—source data 2**  Enrichment results of the genes in the consensus module (colored ‘turquoise’)

Genes (229): DOC2B, ACAD8, TIGD3, TMEM229B, CEP170B, PANX1, P3H3, MBD1, THRSP, PHOSPHO1, FRMPD4, NPEPPS, ALDOC, FGF22, CCDC188, HS6ST2, FKRP, GATD1, CHGA, CELF4, GNAS, CAMTA2, CDH3, AURKA, TOP1, CDADC1, CST6, MAST1, FAM110A, WDR7, ZNF229, SLC5A3, ZNF626, PTGR3, TMPRSS6, CNTN5, WDR13, PTPN5, FBXL14, ACTR6, CTXN2, MGAT5B, FUT1, OR1F1, CD276, NCAN, PDYN, PCNT, SLC9A5, TMEM132E, ENO2, SMIM10L2B, SHBG, ZNF592, SYNGR1, ZBTB45, SNAP25, PANK2, NUP88, CTIF, WDR76, COG1, TRMT2B, VMA12, MFSD11, KCNH4, GPATCH1, PIP5K1C, ARMC7, WDR25, DENND5B, TMEM186, APP, THOC5, RTL1, RTL6, PDXK, ALG12, CDH2, KCNK15, TMEM145, CALR, CACNG1, ULK1, MLLT1, PSMC4, GNB3, PLK5, CRB3, GRIN2A, SLC39A6, CA11, GID4, SHANK3, ASPG, RBM12, TRIM69, UBL3, YEATS4, CBX7, CCNDBP1, TINCR, CACNA1G, GPR12, SAMM50, CDK17, RNPS1, MRPL42, BCL11B, PROSER3, MLST8, LTBP2, ARK2C, DNAAF2, PRMT1, NALCN, CACNA1C, VPS35, ANKRD54, FOXJ2, PDHA1, ALOX15, ULK3, GMPR2, R3HDM2, TMEM38A, SLC25A45, EVPL, YWHAH, WDR44, RUNDC1, CDIPT, DDX24, RAB9B, ACOT8, NUP50, PIGQ, GABRB3, CBARP, NOP9, BRSK1, ZNF287, CPT1C, IL17RA, WNT10B, LRP3, TMLHE, SLC23A2, SPRY3, CHRNA3, SYT5, CSNK1G2, ADSL, RASGRF1, ERVK3-1, SLC26A11, ZG16B, DEPDC5, CACNG3, PCDH8, NACC1, ATP6V0A1, GRIN2D, KLK10, SLC4A8, AKAIN1, MOCOS, TMEM191B, UTP14C, BLCAP, DEF8, VPS33A, CACNA1H, MATK, GNPNAT1, CARMIL3, AP2A1, FXYD2, TUBGCP4, TIPE1, STARD5, CBLN4, GCHFR, AIRE, CA7, XK, PIP4P1, RAB39B, COX10, GVQW3, ANAPC7, KCNQ2, SLC9A7, TMEM200C, ASIC2, REXO5, TFE3, BTBD6, FBXL20, CTSA, FBXW9, ENOX1, ZMYM3, TCEAL1, TMEM62, SACK1G, HLF, MED21, SYN3, CBX8, REM2, ZNF132, SLC7A1, ACOT4, DNAAF9, MCOLN1, VWA8, KISS1R, RUNDC3A, GABRQ, TMEM74B, CBLN2, TAMALIN, CRIP2, ADAMTS10, STK26, NPIPA9, ORC6, PPM1E
Column: elife-70779-fig8-data2.xlsx-Raw_enrichment_results-Unnamed_904
Caption: of the adjusted p-value of each term. See also Figure 8—source data 1 and **Figure 8—source data 2**  Enrichment results of the genes in the consensus module (colored ‘turquoise’)

Genes (230): SYNGR1, TMED3, AHNAK2, LIG3, ST8SIA3, KLHDC2, SLC12A1, ALG8, YWHAB, LHB, ARG2, SLC25A23, CPNE6, ORC6, HAPLN4, TP53BP1, CDS2, ATP6V0A1, EFNA2, PGS1, GLA, RPAIN, TMEM132E, GNB3, ZNF546, PHF20, TUBB4A, MBD2, LRFN3, PGP, FHOD3, BRSK1, TMEM121B, KCNMB4, HS3ST3B1, ATRN, HSP90AA1, TRIM37, RAD23A, RNF24, RABGGTA, KPNA3, PPP4R4, CYP46A1, RAB40C, NECAP1, PALM, CRIP2, IER2, RBP5, GLB1L3, LARGE1, ENDOV, PWWP3B, CEND1, ST8SIA5, GALR1, INHBE, SARM1, SNPH, GPI, SPOP, RAB37, TMC2, ZDHHC13, COASY, EEF1A2, DDN, ZSWIM3, PNMA1, RNF157, RTBDN, MGAT3, MOV10L1, AP2A1, SIM2, TK1, SIN3B, PGRMC1, LRP3, PPP2R1A, CAMSAP3, UBE2I, GPN3, ATF5, ARSG, ADAMTS5, GABRA5, RASGRF1, PNMA3, SHISAL1, CPT1C, ZCCHC18, SPRY3, RBM23, SMIM10L2A, GAL3ST3, SAFB, ALKBH5, SLC25A17, ZCCHC3, NPAS1, FAM219B, MIEF1, TANGO6, SLC16A8, NTN4, MEX3B, FAM90A1, ZNF324B, PCDH20, SLC25A45, NR4A1, EDN3, SCYL1, EPB41L3, RFPL2, KLF16, GATD3, INSYN1, ZSCAN22, NONO, ZFR2, BEGAIN, DENR, NETO1, KCNJ4, RNF112, SORD, ZNF263, APAF1, HDIP1, ACYP1, AMN1, VAT1, MINK1, PTPRT, LRTM2, TEDC1, MEGF8, GTSE1, TRAPPC2, USP5, ATF7IP2, ZNF219, ZNF180, AKAP11, PCSK1N, RIMS4, MOAP1, DYM, DGCR6, KATNAL1, VPS53, ASXL3, RHOV, CHD3, ZKSCAN2, PDZD9, CAPN5, ALPK3, TSPAN7, FGF14, TASP1, MOCOS, JPT1, SERP2, ZNF559-ZNF177, SEZ6L2, UBE2S, CBX4, TINCR, WDR45, ANO4, TMEM179, UBL3, PMM2, MEIOC, ABCA3, NYNRIN, CFAP410, TRPC6, DBNDD1, SYN1, FLYWCH1, NSDHL, TRIM69, CA10, FXYD6, GPC3, KCNJ14, SH3KBP1, FKBP4, SCARF2, NIPSNAP1, USP12, AP3D1, ZFP3, BMP4, PABIR2, FARSA, LRRC36, PTPRM, POLR2E, TTI1, GPR83, RAE1, SCN8A, FLCN, NUP50, ZNF66, SSTR3, CKAP2, ACR, FAM171A2, RRAD, ZSCAN29, MMD, KPNB1, CSTF1, DHDH, TMEM74B, YWHAH, ARK2C, IL17RA, SLC12A5, PUS1, BMAL2, NEUROD2, FLOT2
Column: elife-70779-fig8-data2.xlsx-Raw_enrichment_results-Unnamed_905
Caption: of the adjusted p-value of each term. See also Figure 8—source data 1 and **Figure 8—source data 2**  Enrichment results of the genes in the consensus module (colored ‘turquoise’)

Genes (231): ATP6AP2, TUBGCP4, TMEM184B, NMRK2, GRIPAP1, HRH3, ABCB9, COASY, PPIP5K1, EFL1, HSPH1, SMG8, PTPRM, AP2A1, AKAP1, RAB27B, PGAP3, PIN1, CEP126, FGF13, DGCR2, SIRPA, FIGNL2, PGS1, DOC2A, NBR1, SYP, MAP3K10, UNC119, HAS3, FKBP1A, NYNRIN, HDIP1, CEP170B, ADISSP, EIF1AX, RAD51D, NEDD4L, PITPNM3, ENOX1, GNAS, TMED3, NPTX1, TUBGCP5, HSD11B2, NF2, TP53RK, HDHD2, MOCOS, ZNF839, TRPM2, BAIAP3, DBF4B, ATCAY, SLC25A22, MGAT3, AKAP8, TUNAR, NETO2, MCOLN1, UBR7, KREMEN2, FAM216A, USP7, USP5, GTSE1, IL11, MED9, HS3ST4, L3MBTL2, GPI, JSRP1, YWHAB, RADX, DHRS13, STXBP6, ST8SIA5, ANKS1B, RDH11, DLK1, VPS18, EEF2K, RFPL2, ZNF473, CLEC4G, RASD2, TOMM34, KCNG2, NTRK3, TTC19, ELFN2, MARS1, VCPKMT, DLGAP4, ATP2B3, PTPRR, MAST1, GLB1L2, NUP88, SLC9A6, BBC3, ERICH6B, PNMA6A, TEX30, STOML1, GABRG3, ZNF628, GALNT9, PVR, MAP1A, NOP56, PRMT5, DNAJC5, ESRRB, HES7, MEIOC, OCEL1, TBC1D16, COX11, CELF4, RHEBL1, TRMT6, SF3B2, PMEPA1, KCTD2, RHBDL1, ZNF830, SYN3, NACC1, DUT, PRR36, PANX2, SNX32, GCH1, APC2, SORD, ITFG2, PTGR3, LIPG, CES3, AMDHD1, PIWIL4, FAM90A1, CACNA1C, SPHK2, ARMC7, SACK1D, AIRE, COG1, SYNE4, ZNF324, NHSL2, CLSTN3, ZNF335, C19orf73, DCAF11, M6PR, SCN4B, EML1, CLEC16A, CSNK1G2, SUPT16H, JOSD1, NUDT14, MINAR1, SRSF6, KATNAL1, PRPSAP1, SCYL1, DUOX2, GEMIN4, SEPTIN6, TIAM1, PHLDB3, TM6SF2, ZNF430, LIN7B, DACH1, CCNF, TRIB3, FAM117A, TIGD7, TBKBP1, ADSL, BICD1, NELL1, ELK1, ZNF181, KCNC3, KLHL22, SACK1G, DOC2B, RAB12, ZFY, CAMTA2, CBARP, GGA3, KLHL42, USP35, SUGT1, TBC1D22A, ENO2, TUBA8, PLPPR3, GDE1, RETREG3, RASL11A, HPRT1, DLEU7, ADRA1D, MYO5B, TEDC1, ZNF410, RNPS1, GNPTAB, HLCS, HSD11B1L, PLCXD1, CANT1, RTL6, ZNF610, FBXO22, MIEF1, MACROD2, PAK1, RTL8C, ZNF584, CLTRN, KRT86, CALR, SLC47A1
Column: elife-70779-fig8-data2.xlsx-Raw_enrichment_results-Unnamed_906
Caption: of the adjusted p-value of each term. See also Figure 8—source data 1 and **Figure 8—source data 2**  Enrichment results of the genes in the consensus module (colored ‘turquoise’)

Genes (232): DGCR2, TOX2, KRT81, EFNB2, KLHL13, RAB22A, BIRC2, FGF13, FADS6, CBX8, M6PR, ITFG1, FAM161B, CDH24, NDN, UNKL, AP2A2, ZNF714, ACVR1B, SMIM10L2B, TMEM191B, CHTF8, CLTCL1, GALK2, CITED1, IDS, IER2, TP53BP1, BABAM1, TLCD3B, PKMYT1, YPEL2, R3HDM4, PLK5, FUT1, CTIF, TRAF3, TP53RK, UNC79, FTSJ1, LIG3, NOVA1, CDKL1, PPTC7, HSP90AA1, CKMT1B, DET1, AQP11, UBE2L5, POLE, CENPV, SLC9A5, UPF3B, BTBD2, LONP1, DUOX2, HUNK, TEDC2, AP1M1, DENND6B, GLOD4, RNASEH2B, DNM1L, GRP, SLC66A2, ELK3, LIAT1, PDCD2L, ABCA3, FHOD3, FAABTP, BMP2, SIRPB1, EPN1, ARL4D, MSL1, SLC35F4, AKAP10, SGSH, NARS2, LARGE1, PIGS, GCAT, RBFOX2, SESN3, SHFL, C14orf132, CAMSAP3, EVL, MRPL10, NUP50, FARSA, TFE3, STXBP6, FXYD7, EIF2S3, PITPNM2, GNRH2, FLRT3, CLPTM1, HAPSTR1, ZNF575, NUDT15, EFTUD2, KDM8, CPEB1, LDAF1, RPAIN, ZBTB7A, PPP1R3F, TUBGCP5, PRR36, GID8, B3GAT1, ENTREP2, SLC25A17, RAB2B, JPT1, ENO2, NNAT, IPO4, ARK2N, CHAC1, PPIP5K1, STK35, GRB2, SNX32, SUMO3, CYP1A1, TOMM34, PTHLH, ATP6V0D1, HS3ST2, HLF, EDN3, KIF5A, CD163L1, ATF5, CDC25B, SRSF6, PI4KA, ITGA3, GALR1, SBF1, TEDC1, ARMC7, TGFBR3L, FLT3, RPH3AL, PIGT, AP1S2, TSPOAP1, CFAP410, CNMD, GARIN5A, TUBA1B, VPS53, RALBP1, MBD1, RETREG3, ZNF512B, NPTXR, UBE2S, GABARAPL1, CERK, PABIR2, TUBG1, SULF2, VAMP2, PACS1, MYO5B, RANGAP1, RAB12, ZNF132, NT5DC3, ARNT2, CACNA1I, RNF128, C11orf68, B9D1, RMI2, B3GLCT, BEX5, ZNF528, WDR7, UBE2O, DYRK1A, ANO5, YJEFN3, NRG4, LINGO3, ADSL, NLE1, OR2C1, SEZ6, AFG2B, KCNC3, IRF2BPL, CSNK2A1, ZCCHC3, SCN2B, KIAA0753, KCNJ4, ALKBH6, BAIAP2, PPFIA3, AHNAK2, SERP2, MINAR1, RAD23A, CABP7, TOM1L2, TIMP2, CASK, ASMTL, L1CAM, WDR24, ZFP3, FKBP4, EFNA2, ADAM11, ACTN1, PNMA6F, MZT1, DDX3Y, RBP5, BLTP3B, PRNP, CES4A, NRIP2, MEIS3, TTC9B
Column: elife-70779-fig8-data2.xlsx-Raw_enrichment_results-Unnamed_907
Caption: of the adjusted p-value of each term. See also Figure 8—source data 1 and **Figure 8—source data 2**  Enrichment results of the genes in the consensus module (colored ‘turquoise’)

Paper: PMC9005191 (part 85 of 167)
